Source: Rummagene, which extracts columns of genes from supplementary tables. Genes are given as human symbols even where the study used another organism, and not in the table's order.

Genes (11): JAG1 EPCAM NOTCH2 THY1 GPBAR1 KRT7 KRT19 CFTR SOX9 GAPDH SSTR2
Column: BTM2-7-e10252-s005.docx-2-Primer
Caption: elastic modulus and a much longer elongation at break than single‐layer samples (Figure 2f; **Figure S1**)  Appendix S1: Supporting information  Click here for additional data file

Genes (5): CFTR SOX9 KRT19 KRT7 TJP1
Column: BTM2-7-e10252-s005.docx-3-Antibody
Caption: elastic modulus and a much longer elongation at break than single‐layer samples (Figure 2f; **Figure S1**)  Appendix S1: Supporting information  Click here for additional data file

Paper: PMC8780056
